Source: Rummagene, which extracts columns of genes from supplementary tables. Genes are given as human symbols even where the study used another organism, and not in the table's order.

Genes (24): CARM1 CMTR2 COMT COQ5 DNMT1 DOT1L DPH5 GAMT HNMT KMT5A LCMT1 METTL1 NNMT NTMT1 PCMT1 PRMT1 PRMT3 PRMT5 PRMT6 PRMT8 SMYD2 SMYD3 SMYD5 TPMT
Column: v1.xml-Table_1-Gene

Genes (19): AAK1 ADK ASMTL BMP2K CMTR1 ECE2 METTL1 METTL3 METTL5 METTL9 NOP2 NSUN2 RNMT SLK TRMT1 TRMT5 TRMT6 TYW2 ZDHHC1
Column: v1.xml-Table_1-Gene_1

Paper: PMC5072128
